Paper: PMC9254507
Source: Rummagene, which extracts columns of genes from supplementary tables. Genes are given as human symbols even where the study used another organism, and not in the table's order.

Column: 12014_2022_Article_9361.nxml--Gene_names
Caption: protein abundances in the T cell samples from HCs and MS patients, 18 and **3**  Differentially expressed proteins in stimulated CD4+ T cellsGRAPEPC1TANGO2MRI1CYP20A1MITD1GOLPH3PIH1D1PAXBP1DUS3LCHCHD6DPH6PTPMT1H1-1CWF19L2UBR4POLGTAOK3PTPN2VPS13DDENND1CRECQL5MTHFSDSMC6SUPT20HSREK1UBR1SLC25A19BRMS1LMPRIPMACROD1DSN1MRPL20
Genes (33): DUS3L, TAOK3, DSN1, UBR1, MACROD1, SREK1, EPC1, RECQL5, DPH6, GRAP, MPRIP, MTHFSD, DENND1C, VPS13D, CYP20A1, MRI1, PIH1D1, UBR4, SLC25A19, PAXBP1, BRMS1L, MITD1, TANGO2, CWF19L2, CHCHD6, SUPT20H, POLG, PTPMT1, H1-1, GOLPH3, SMC6, MRPL20, PTPN2
